Gene lists read by software from the paper's tables and supplementary files (Rummagene). Names were converted to human gene symbols, whatever the organism studied; row order is not kept.

Genes (6): PITX2, FGF3, PAX9, GLI2, GLI3, DLX1
Column: v1.xml-Table_2-StudyGroup_Gene

Genes (5): EDAR, MSX1, FGF3, GLI3, LHX6
Column: v1.xml-Table_3-Brazil_93_cases_and_372_controls

Genes (5): FGF3, PAX9, ASAH1, MSX1, CTSG
Column: v1.xml-Table_4-Gene

Paper: PMC3732557
